Paper: PMC9944465
Gene lists read by software from the paper's tables and supplementary files (Rummagene). Names were converted to human gene symbols, whatever the organism studied; row order is not kept.

Column: proteomes-11-00006.nxml--Protein_Name
Caption: hubs and bottlenecks, including CTNNB1, EGFR, PIK3R1, ERBB2, PTPN11, PLCG1, and CRK, were identified (**Table 4**)  Hub-bottlenecks of the NSCLC network based on comprehensive kinase activity dataCTNNB1EGFRPIK3R1ERBB2PTPN11PLCG1CRK
Genes (26): ANXA2 CBL CDK2 CRK EGFR EPHA4 ERBB2 ERBB4 FER FES FGFR1 FGFR2 FLT4 INSR KDR LCK MAPK1 MAPK14 MET PDGFRB PDPK1 PLCG1 PTK2 PXN RAF1 SYK

Column: proteomes-11-00006.nxml--Kinase
Genes (7): CRK CTNNB1 EGFR ERBB2 PIK3R1 PLCG1 PTPN11
